Source: Rummagene, which extracts columns of genes from supplementary tables. Genes are given as human symbols even where the study used another organism, and not in the table's order.

Genes (16): ALOX5, BMP7, COL5A2, CUL3, CXCL8, EFEMP1, FAF1, MFNG, MMP3, PEX1, PEX12, PEX6, PEX7, PLAU, RNF167, SEMA3F
Column: 1471-2105-10-64.nxml--Unnamed_0
Caption: conditions we obtained the fold-change in concentration. Fig. 1 shows two plots of the log**2**  Log-fold changes of RT-PCR, ILM and RMA for lab 2 and 4GenePEX1PEX6PEX7PEX12BMP7CUL3FAF1MFNGMMP3PLAUEFEMP1COL5A2IL8SEMA3FALOX5RNF167

Paper: PMC2661052
